Source: Rummagene, which extracts columns of genes from supplementary tables. Genes are given as human symbols even where the study used another organism, and not in the table's order.

Genes (6): TRIO, VIM, DOCK4, MAEA, GAPDH, COBL
Column: animals-14-00260.nxml-Table_1-Source_Gene

Paper: PMC10812634
